Paper: PMC13809154
Source: Rummagene, which extracts columns of genes from supplementary tables. Genes are given as human symbols even where the study used another organism, and not in the table's order.

Column: v1.xml-Table_2-Gene
Genes (9): KMT2D STAT6 PIM1 CREBBP TP53 FAT4 EZH2 BCL2 TNFRSF14
